Paper: PMC11442496
Source: Rummagene, which extracts columns of genes from supplementary tables. Genes are given as human symbols even where the study used another organism, and not in the table's order.

Column: 41523_2024_692_MOESM1_ESM.docx-6-Gene
Genes (14): SULT2A1, FMO1, NR1I2, SLCO1B3, ABCB1, CYP1A2, SLCO1B1, FMO3, ABCG2, POR, CYP2C9, CYP2C19, CYP3A5, CYP3A4
